Paper: PMC12487850 (part 2 of 2)
Gene lists read by software from the paper's tables and supplementary files (Rummagene). Names were converted to human gene symbols, whatever the organism studied; row order is not kept.

Column: jciinsight-10-194497-s059.xls-Sup_Fig_10A-gene
Genes (1352): RPL39, EIF5A, ATP5MC1, ZNF292, COBL, CAP1, CYTIP, COX8A, PARD3, PMAIP1, PRDX1, TXNDC17, C11orf58, LPGAT1, GRK5, ETV6, TCF25, CCNL1, PHGR1, GMDS, HNRNPD, ARPC2, ACTN4, STAT6, CD3E, EMP3, CELF2, CSNK1D, SRSF3, JOSD1, CMPK1, NDUFS7, BAZ1A, BIRC6, EML4, NR3C2, TUBA1B, RPS21, DSP, SEC61B, MYH14, ATP5PD, APOC3, DST, OSTF1, HERPUD1, DDX17, APOA1, ATF3, ZNF706, RBM3, PYCARD, LAMTOR4, DDX24, UBC, MT-CO2, PKN2, SELENOH, CD24, RPL23, TGFB1, ARF1, CASK, COX7C, MICOS10, SSR3, RAPH1, CYCS, RPS8, MACC1, BRK1, ARF6, LEPROTL1, YWHAB, CD74, CLK1, MT-ND1, RPL36A, PPIA, PTGER4, PIGR, ABRACL, RHOB, CDC42EP5, LDLRAD4, MPST, IFITM2, SNX9, HKDC1, UGDH, JMJD1C, SERINC2, FBP1, HNRNPK, CST3, C19orf33, UQCRB, CIRBP, LIMA1, RPS24, RPL37, MT1E, BLVRB, CSNK2B, C12orf57, TRAPPC5, RPS14, COX6B1, RGS2, SH3RF1, SMIM22, RPS23, FHIP1A, STAG1, CDHR5, KRT10, PSAP, UQCR10, GK, SRSF11, MAP3K8, RBP2, ERRFI1, RPL19, TAF10, RPL9, FYN, LGALS3, TXN, S100A6, LRRFIP2, TCF12, ANKRD12, MZB1, RPL23A, NDUFB4, MT-CO3, RPL27, CYP2C18, DBI, ATP2B1, EPB41L5, F11R, ATP6V0E1, RBM39, DNAJB11, LSP1, CCL5, SAP18, WWC1, SPCS2, PTP4A2, SOD1, RALGPS2, ERP29, ATP5MC2, RPL31, KIAA1217, KIAA1671, DSC2, DYNLL1, ITGA6, EMP1, CD69, IRF1, FOSB, UBALD2, NPM1, RSRP1, BRD2, COMMD6, APOB, MVP, FOXJ3, H4C3, VPS37B, CTNNA1, TENT5A, LMO7, EXOC6B, TSC22D3, NAP1L1, FNDC3B, THRB, GSTK1, TES, CSNK1A1, TRMT112, STK17A, SLC15A1, SCP2, RPS15, EIF6, KDM6B, ATP1B1, GPHN, PFN1, ATP5PF, CORO1A, CYTH1, EDN1, RPL10, BSG, HERC4, UAP1, KHK, PCSK5, FAM107B, AHCYL1, SARAF, H2AZ1, NDUFC2, DLG1, RIOK3, PCK2, TSPAN8, SERPINB1, CD7, EXOC4, ANKRD28, MT-ND4L, PNN, NFAT5, FBXW7, NEDD4L, SEC31A, NBL1, DENND1B, MXD1, S100A10, RPL30, YWHAZ, SEC11C, RPL34, RAP1B, MAL2, UBE2S, RAB10, CTSD, SLC41A2, EIF3L, ATP5F1A, RPL8, SIK3, PRP4K, EPPK1, DRAP1, KMT2C, GSTA1, CA2, HDLBP, EIF3F, CAPZB, EIF4A1, HSPD1, CDC37, AGAP1, ZFC3H1, BIRC3, MYO6, ABR, DPEP1, HNRNPA2B1, REL, IFRD1, PDGFA, DEK, NCOA7, AHNAK, EIF4B, PARP8, BBLN, ST14, IL2RG, TXNIP, NRIP1, PPP1CC, MYH9, AP1AR, KCNK1, CDKN1A, FAT1, SLC39A14, PFDN5, UBE2D3, SEMA6A, MGAT4B, ZC3H12A, CYC1, H3-3A, RPL18A, APOO, FBLIM1, SDF2L1, HLA-A, DNM2, HMGN1, PPP1R10, ETNK1, RPS26, HBEGF, PNISR, PRRC2C, ARID4B, HLA-C, ATP5MK, PPP1CA, TRIB1, HIVEP1, UBXN4, FNBP4, VIL1, SRSF7, NME2, CDK11B, RPS27L, SLC4A4, AGPAT2, NDUFB7, TNFRSF1A, ATOX1, TICAM1, RPS2, NRARP, RPL4, PPDPF, MAP3K13, NKG7, TFG, SYNE2, ATP5MJ, S100A16, TMEM45B, CLDN3, TMEM258, ALDH2, NACA, FYB1, HSPH1, LMNA, HLA-F, EDF1, BTG2, TUBB, CD99, ETS1, MICALL2, PARD3B, CDK2AP2, RPS15A, ALDOA, PRDX2, ANKHD1, TSC22D2, CCSER1, GUK1, UQCRC2, SQSTM1, PSME2, ESYT2, OGDH, TSPO, PTK2, CTSB, SPATS2L, TRA2A, FIS1, ATP5F1B, CYBA, RPL15, ATP5F1E, RPLP0, TOMM7, ZBTB20, DAZAP2, MT-ND6, LGALS3BP, POLD4, AGFG1, H1-10, FKBP11, RBM8A, ITM2B, RPS11, PLAAT4, TUBB2A, MYL12A, C19orf53, TPM1, ZFP36L2, SREBF1, MT1G, LARP4B, BZW1, PARK7, LASP1, TPM4, MYO5B, CUTA, RPLP2, CASZ1, GIMAP7, PDE4D, AKR1B10, RPS9, TENT5C, ARF4, BRI3, GPRC5A, GFPT1, SNRPD2, ZFP36L1, FHIT, RHOH, UQCRC1, MAP7, TRAPPC1, SULT1A1, NDUFS6, EFNB2, FXYD5, CMIP, UBXN1, CDH17, AFMID, CTNND1, MT2A, MAGI1, FUT2, HMGN2, RPL3, CHD9, CIDEC, CES2, NF1, EIF3A, CD81, SIPA1L1, SLC5A1, DGKA, ZFP36, TAGAP, RPS3A, NDUFA11, SDC4, UPP1, SPTBN1, SLC38A2, SEPTIN1, ATP5MC3, FRYL, WASF2, TM4SF20, MT-ND4, BAIAP2L1, GTF2B, SLMAP, SLC44A4, NCOA2, ATP1A1, STK24, EIF4A2, KTN1, SDCBP2, TM4SF5, MECOM, OST4, SERPINA1, RNASEK, CHCHD10, BLOC1S1, RPL18, PTPRC, PRSS3, GPBP1, RPL7A, ABHD5, FAM135A, SCAND1, ELOB, XRN1, NAPRT, MAP1LC3B, SLC67A1, STAP2, USP34, RAB2A, RBL2, SELENOP, TMPRSS2, EPS8L3, HSD17B11, CHD2, TOP1, NDUFS8, PLEKHA7, ID2, RAC2, RPS16, SMURF2, FLNB, MICOS13, HCST, WDR83OS, VDAC2, ENPEP, ADI1, LDLR, TJP1, ELF3, SEC62, KRTCAP2, SEC61G, RPL37A, RACK1, ACO2, PNP, LARGE1, CRYL1, PEBP1, NDUFA13, NOSTRIN, FOXP1, UBE2R2, CARMIL1, ETS2, ARHGAP15, NUFIP2, GLRX, DDIT3, SLC20A1, SRRM2, CD53, HNF4G, FAM3C, BRAF, SERBP1, KLF3, RPL38, SND1, NFKBIZ, BTF3, LPP, SELENOS, PAFAH1B1, PDXDC1, SEPTIN7, TJP2, ID1, B2M, HNRNPF, CD2AP, RAC1, FABP1, RBM47, MYO1D, PDCD4, ITPKC, RAN, EEF1G, FABP2, EIF4G2, JCHAIN, NFKBIA, DAD1, PTGES3, MZT2B, THSD4, FAM3B, LUC7L3, KRT20, CTSC, SPTAN1, OPTN, NT5C, UBE2B, CDH1, VMP1, H2AZ2, UBL3, TM6SF2, SAT1, FAM177A1, SPINT2, SAT2, DNAJC1, SRSF5, ENO1, CDHR2, TPI1, RPL13A, CUX1, TSPAN3, GCNT1, CHMP2A, RPL29, PABPN1, RPL36, SELENOW, HSPA8, SFPQ, SH3D19, WSB1, CISD3, CCNI, SLC39A5, TMEM117, CIB1, GNAS, IL7R, IER3, PLAUR, ACSL5, MED15, NAMPT, RABGAP1L, AFF4, AGR3, MIA2, SPINT1, CREM, FAM13A, GLS, RPS5, YME1L1, PPP1R16A, RGS1, LRBA, SLC6A19, MT-CYB, PELI2, EEF1D, RPLP1, ATP5MG, SMIM31, LGALS4, MT-ND2, ALKBH7, GCC2, SKP1, TMC5, EIF1, COMTD1, MKNK2, RPS3, RHOA, RPS29, TLN1, CDKN1B, EEF2, SLC25A5, PGK1, SELENOK, PDLIM5, STAT4, DUSP1, RELB, VDAC1, EEF1A1, PDIA6, RPS18, CTBP2, DDX21, KLF6, POR, RPL36AL, ARHGAP27, COTL1, VCL, LSR, SERTAD1, ARL6IP1, RPS20, LAMB3, CD55, AURKAIP1, VIM, LPIN2, CERS6, APP, UXT, PSMB10, RPL41, JUP, SPAG9, IFITM1, HOOK2, JUNB, FOLH1, FTL, HNF4A, ASH1L, ABHD17A, ACTB, VAPA, FUOM, SHROOM3, TNIK, AFF1, SNRPB, PPP1R15A, ZNG1E, ATP5PO, C3orf85, ETFB, ARL6IP4, PICALM, ABTB2, GCNT3, CLDN4, MYO7B, KALRN, SMAP1, MCU, CDC42SE2, PDIA3, PIP5K1B, LTB, TPD52, AFDN, PERP, SERP1, RPL5, MT-ND5, PLEC, SAMSN1, TMEM238, SPCS1, TUBB4B, BTG1, RPL32, DNAJC15, MAML3, GAPDH, FCGRT, VTI1A, ARID1B, SUB1, HNRNPDL, NDUFA2, SFN, P4HB, MIF, CIDEB, PTMA, MYADM, ARHGEF5, DOCK5, STK40, ERBB3, PFKL, SRI, RALY, HINT1, CALM2, PSEN1, PDE4B, HLA-DRB1, TLE5, RHOC, AUP1, TNFRSF10B, SUCLG1, FOXO3, CRACD, ARL14, PTPRF, ANAPC16, HSPA1A, CFDP1, EIF3G, ACTG1, IQGAP1, EIF3K, S100A14, RPL14, CNBP, GNB2, ARGLU1, MT-ATP8, MRPL41, HLA-B, JAK1, ANK3, HSP90AB1, GOLGA4, CHCHD3, METRNL, FOXN3, EZR, DIAPH1, RABAC1, MAGI3, ATP5IF1, ASL, UQCRQ, UBB, ARHGDIB, USH1C, TOB1, ATXN1, CD63, RPS19, RNF213, TNFRSF14, TM9SF3, ANP32B, SMDT1, RPS7, RPL21, PAK1, CLDN15, HMGCS1, CLTA, SERPINB6, MME, MGST3, ST13, MYO1E, RIPK1, CLTB, SF3B1, ECI1, ARPC5, VPS28, PRELID1, RPS17, ACY1, FUS, ANXA2, JUND, MAST2, TCF7L2, RPL11, EIF3H, KLF5, NDUFB1, SLC39A4, ARL6IP5, MOB3B, HADHA, LAMA3, NOP53, RPL7, COX6A1, TMA7, PLS1, SRSF4, DUSP2, MTTP, FOSL2, COX5A, GDA, TMPRSS15, CYSTM1, NR3C1, PNRC1, DNASE1, VCP, HLA-DRB5, TNIP1, DDIT4, FNIP1, RPS25, NIPBL, CDV3, TAX1BP1, ATP5F1C, GSTP1, HHLA2, CD8A, EPB41L3, CCL28, OAT, SDF4, SMG1, STK4, FAF1, PCBP2, DNPH1, ATP8B1, PCK1, AREG, TXNDC5, SSR2, UBE2D2, TAOK3, SIPA1L3, SRGN, RPL13, VAMP2, CHMP4B, GOLGB1, ABHD2, HCLS1, SH3BGRL3, BCL3, REEP6, H2AJ, ARHGAP21, PRDX5, TUBA1C, TMCC3, SLC25A37, KIF13B, HDHD3, PDLIM1, RPS6KA5, CDR2, MDK, MED13L, RPS12, RAB11FIP1, NBEAL1, ATP6V0C, FKBP8, CALR, STAT3, COXFA4, BTBD9, PLK2, JUN, RBM6, RAP1A, RPL22, FKBP2, CYP2C19, ATP5F1D, KDELR1, CFL1, CALM1, VEGFA, S100A11, OCLN, PSME1, NCOA1, EIF5, NECTIN2, POLR2L, ARHGAP5, IL32, ELL2, GADD45A, B3GNT5, TCEA1, CEBPD, DAPK2, NFE2L2, PIP5K1A, CSDE1, BTNL8, SRSF2, DYNLT1, LDHA, HSPE1, EPS8, NPAS2, ISG20, KMT2E, INPP1, TMEM176A, RESF1, PNPLA2, PARD6B, TRAF4, HLA-E, ELF1, TSC22D1, ZFAND3, RALGPS1, CST7, CTSE, GADD45B, CAPNS1, ARHGAP26, MT-ND3, CD2, ATF4, EEPD1, G3BP2, NDUFA6, ERBIN, SEM1, ROMO1, SF1, MYL6, ARHGDIA, AKAP13, ALPI, CD96, PTPRK, REEP3, TNFRSF12A, NDUFB9, TMBIM1, CYP4F12, PSMB9, ACADVL, RBFOX2, LGALS1, TMEM50A, PPIB, NDUFA1, HNRNPAB, CYP3A5, RCOR1, MRPL52, SLC26A3, S100A4, ZFAND5, EEF1B2, CD52, COX6C, N4BP2L2, TNFAIP3, IFI27, CD68, SPINK1, ITGB1, LAPTM5, IER2, MAT2A, CDK11A, UBL5, SI, UBE2H, SLC25A1, ACTR3, MUC13, OAZ1, TPT1, C11orf86, NDUFC1, EIF3E, UBAP1, RPS4X, LLGL2, DHRS7, HNRNPC, APOA4, ANKRD11, APBB1IP, EIF4A3, VPS13A, NFKB1, EGR1, REG1A, LIPH, RPL27A, RPS28, AGR2, ANXA4, RABGEF1, CALM3, NR4A2, TMSB10, ATP5MF, MT-ATP6, MAFF, RPS13, MORF4L1, CAMK2D, DNAJB1, COX7A2, ARPC1B, ZZEF1, RPSA, PHLDA2, MALL, CAMK2N1, ALCAM, NDUFB11, ATP5ME, MYO1A, IQGAP2, KRT18, MTDH, ABCC3, EPS8L2, MBNL1, FBXO34, YPEL5, RPS6, PATJ, PSMA7, RPL26, PTPRH, TRAPPC9, CEMIP2, NDUFB2, DENND5B, NR5A2, SERF2, PTPN22, RAB1A, WIPF1, MALRD1, WTAP, EXT1, GPX4, HEBP1, SULT1A2, DGAT1, GABARAP, RPS27, TAGLN2, TRIP12, NEDD8, CD48, EPN1, RSRC2, NR4A1, CDC42BPA, PRAP1, RPL28, CGN, EWSR1, NDUFB8, INAVA, SLC4A7, UFC1, AKR7A3, FAU, EIF4G3, TRIR, NHERF1, ABHD3, STK17B, USP15, PITPNC1, RHPN2, SEMA3B, CLDN7, CTSZ, HES1, PCBP1, HNRNPA1, PLAC8, SON, EPC1, SRRM1, TMSB4X, MAP2K2, BAG1, UQCRH, CHP1, IMMP2L, H3-3B, HMGB1, RRBP1, HSPA1B, BAIAP2L2, MBP, TIPARP, SRP14, FAM53C, DHRS11, JPT1, RPL10A, SOX6, DENND1A, RPS27A, RTN4, MYO10, KLRB1, NDUFS5, RPL35, PPP6R3, APLP2, TMEM256, MUC3A, ALDOB, HEPH, ADA, SLC3A2, CLDN23, DNAJC3, RND3, CSTB, MEIS2, XBP1, ATP2A2, CBR1, MGAT5, NPEPPS, CCL25, LDHB, ARHGAP42, CRIP1, EPCAM, TGOLN2, ARPC3, NDUFB3, PTPRCAP, ACTR2, RPL24, EVL, DNAJA1, COX4I1, HSPA5, YBX1, TJP3, RPL6, MT-CO1, SMIM24, KRT8, LCOR, COG5, IGF2BP2, COPE, UQCR11, CDC42, ARL4C, RPL12, SSR4, FOS, HPGD, NCOR1, ACAA1, SSH2, WDR1, SLC25A3, ZFAND6, GMFG, SMAD3, CD37, PSMB8, KRT19, RGCC, ZSWIM6, GNG12, ODC1, MORF4L2, OXSR1, RAB7A, ANPEP, HSPB1, FNBP1, NDUFB10, ARHGAP32, HEBP2, MUC17, EFHD2, UBA52, VAMP8, APRT, HSP90AA1, CXCR4, ANXA1, KDM4C, ONECUT2, HNRNPA3, TMEM54, BNIP5, TM4SF4, DUSP5, TMBIM6, MCL1, FTH1, INTS6, ADIPOR2, ATP1B3, CTNNB1, ADIRF, HLA-DRA, LCP1, CAMTA1, ANXA11, POLR2A, WEE1, CKLF, GSK3B, KLF4, CYB5A, SYTL3, YWHAE, SEPTIN9, CHCHD2, FGD4, CD3D, COX7B, NUCB1, AKR1A1, KDM2A, ANO9, HSD17B2, MYL12B, HNRNPU, NCOA4, ANKRD17, RPL17, DPYD, CALML4, GNB1, NUCLEOLIN, ARIH1, HP1BP3, AMN, ANKRD9, COX5B, NFIB, GNAI2, CYP3A4, CREB3L3, SET, CD164, RPL35A, TAF1D, RAB6A, SGMS2, RHEB, DDX5, SLC25A6, HIGD2A, ABLIM1, FKBP1A, RPS4Y1, FHL2, TPM3, CBLC, LRRFIP1, MS4A8, DDX3X, NDUFA3, ANO10, CROCC, CAPG, AKAP9, CD151, TMEM59, TOR1AIP2, HSP90B1, GNG5, CAST, CLIC1, PTGR1, MYO15B, SLC9A1, KHDRBS1, SMCHD1, SUMO2, ATP6V1G1, MISP, HIVEP2, PRR13, PABPC1, CANX, PRKCA, CXADR, MICAL2, LRRC1, TBC1D22A
